Paper: PMC12709091
Gene lists read by software from the paper's tables and supplementary files (Rummagene). Names were converted to human gene symbols, whatever the organism studied; row order is not kept.

Column: or-55-02-09036.nxml-Table_I-Gene
Genes (21): AR, BARD1, BRAF, BRCA1, CD19, CD22, CD44, CDYL2, CHEK1, ENAH, ERBB2, FGFR1, IL6R, KLF6, MDM4, MST1R, NCOR2, PKM, SRSF3, USP5, VEGFA
